Source: Rummagene, which extracts columns of genes from supplementary tables. Genes are given as human symbols even where the study used another organism, and not in the table's order.

Genes (8): CCND1, TCEAL1, EGFR, BCL2, MYC, UCP2, CD274, BAD
Column: fcell-09-688607.nxml--Name
Caption: s, as shown in detail in the manufacturer’s instructions. Primer sequences are listed in **Table 1**  Primer sequences for the qPCRCCND1c-MycPD-L1Bcl-2p21Ki-67EGFRBaxBADTGF-β1UCP218s

Paper: PMC8350732
